Paper: PMC7193169
Gene lists read by software from the paper's tables and supplementary files (Rummagene). Names were converted to human gene symbols, whatever the organism studied; row order is not kept.

Column: FEB4-10-802-s011.docx-0-Gene_Name
Caption: entire set of oligonucleotides used in this study is provided in Tables S2 and **S3**  Table S3. Primer sequences of selected mRNAs. Genes for normalisation are presented in Italic  Click here for additional data file
Genes (42): CBLB, VCAM1, SMAD9, FGF11, LMNA, JAK2, SMARCAD1, SOS2, HPRT1, FAP, EGFR, FN1, DPT, S100A4, MAPK1, LGALS3, RAPGEF4, ATM, CCDC6, MDM4, FOXO1, FOXO3, KRAS, EGLN1, CD44, IL6, CREB3L2, GAPDH, TRAF6, SESN2, SMAD2, ROCK2, ASPN, CCND2, COL3A1, PLCB1, STC1, RPS19, CDK6, CCNG1, TGFB1, ACTA2
